Gene lists read by software from the paper's tables and supplementary files (Rummagene). Names were converted to human gene symbols, whatever the organism studied; row order is not kept.

Genes (12): ADM2, ATF3, CHAC1, DDIT3, GPT2, LY9, SESN2, SLC6A9, SLC7A11, ULBP1, VLDLR, YAP1
Column: 41467_2024_Article_55536.nxml-Table_3-Gene_name; 41467_2024_55536_MOESM7_ESM.xlsx-Table_3-Unnamed_1

Genes (20): ARHGAP35, ARID1A, ARID1B, ASXL1, CDK12, CREBBP, DNMT1, EGFR, ERBB3, FBXW7, FLT3, ING1, KMT2A, MET, NRAS, POLE, PTEN, SMARCA4, SMC3, TSC1
Column: 41467_2024_55536_MOESM1_ESM.pdf-1-Cancer_Gene

Genes (29): ACVR2B, AMER1, ARID1A, BAP1, BCOR, BRCA2, CD1D, CHD1, CTCF, DIAPH1, DNMT3A, E2F3, EZH2, IKZF1, IKZF2, KAT6A, MDM4, MED23, MGA, NSD3, PBRM1, PHF6, RAD21, RBM10, RUNX1, SPEN, TDRD9, TSHR, UHRF2
Column: 41467_2024_55536_MOESM1_ESM.pdf-2-Gene

Genes (29): ABCC3, ACVRL1, ADSS2, AKR1B10, AKR1C2, AKR1C3, ALDH3A1, AOPEP, AVPI1, BCL3, CES2, DEFB1, EPHX1, GPC1, HAS3, HLA-G, ITPRIPL2, LURAP1L, LYNX1, MTMR11, MYO1E, NFE2L2, PIR, RARG, SAMD5, SHC1, SLC16A3, SNTB2, UBC
Column: 41467_2024_55536_MOESM1_ESM.pdf-3-gene

Genes (27): ADGRG2, ADM, AKR1B10, AMIGO2, ARF1, ATOH1, C1RL, CD44, CRYBA1, CYP4F11, G6PC3, GTF2I, HARS2, HSD17B2, IFI35, MSH6, NCSTN, PCBP1, RAB11B, RETSAT, SLC30A5, SLC35F6, SRC, SULF2, TBXAS1, TNFRSF1A, UGDH
Column: 41467_2024_55536_MOESM1_ESM.pdf-3-gene_1

Genes (22): ADM2, AQP3, B4GALNT1, CAMKK1, CAMKV, CHAC1, COXFA4L2, DUSP2, GPT2, HRG, IFRD1, LRRTM1, MYT1, NOL3, OSGIN1, PNMA1, RAG1, SESN2, SLC6A9, SLC7A11, THOC3, TM6SF1
Column: 41467_2024_55536_MOESM1_ESM.pdf-4-Gene

Genes (17): AMBRA1, EEF1D, EEF1G, GAPDH, RPL10A, RPL26, RPL27, RPL27A, RPL34, RPS13, RPS15A, RPS21, RPS29, RPS3, RPS4X, RPS9, UBA52
Column: 41467_2024_55536_MOESM1_ESM.pdf-5-gene_name

Genes (65): AARD, AARS1, ADM2, ANXA3, AQP3, ARRDC3, ASS1, ATF3, B4GALNT1, CAMKK1, CAMKV, CAPS2, CEACAM21, CHAC1, COXFA4L2, CST7, DDIT3, DNAJB9, DST, DUSP2, ERN1, FAM219A, GAB2, GABARAPL1, GPT2, GRB10, HRG, IFRD1, ISG20, KIF21B, LRRTM1, LY9, LY96, MAP1A, MEI1, MPZ, MSR1, MTHFD2, MYO1F, MYT1, NIBAN1, NOL3, OSGIN1, PHTF1, PNMA1, PPP1R15A, PPP2R5B, PSAT1, RAG1, RXRA, S100P, SESN2, SLC6A9, SLC7A11, SMOX, SPNS3, STYK1, TBC1D16, THOC3, TM6SF1, TREML2, TRIB3, ULBP1, UNKL, VLDLR
Column: 41467_2024_55536_MOESM7_ESM.xlsx-Table_S6-Unnamed_1

Paper: PMC11696576
